Paper: PMC12286409 (part 1 of 4)
Source: Rummagene, which extracts columns of genes from supplementary tables. Genes are given as human symbols even where the study used another organism, and not in the table's order.

Column: pbio.3002958.s011.xlsx-PresInInfluenza_AbsInMock-Gene_name
Genes (370): ABCB10, ABHD11, ABHD12, ACAA2, ACAD8, ACADS, ACADSB, ACOT7, ADCK5, ADGRE5, AGMO, AKAP17A, ALDH1L2, ALDH7A1, ANKRD35, ANXA10, AP1S1, APOB, ARFGAP3, ARHGAP17, ARHGAP42, ARHGEF40, ARL6IP4, ASNS, ATG16L1, ATG4C, ATIC, ATP10A, ATP13A3, ATP5PO, ATP6V1G1, ATXN2, AZGP1, BCKDHA, BCKDHB, BCKDK, BCR, BMP2K, BOLA2, BORCS6, CAAP1, CACUL1, CALR, CAMK2G, CAMLG, CAPRIN1, CASP14, CASP8, CC2D2A, CCDC50, CCDC9B, CDC42, CDK17, CEP55, CFAP20, CHMP5, CIT, CLPB, CLPTM1L, CMAS, CNTNAP3, COPB2, COX17, COX7A2, CRIP1, CRYZ, CS, CSNK1G2, CSNK2A2, CSTA, CTPS2, CTSD, CTSL, CUL4A, CUL4B, CUX1, DAAM1, DAB2, DCXR, DDX55, DECR1, DEK, DENND3, DENND5A, DEPDC1B, DHRSX, DHX40, DHX8, DIABLO, DLD, DLST, DNAJB2, DNTTIP2, DOCK11, DPAGT1, DTYMK, EHHADH, EIF2B1, EIF2B4, EIF2D, EIF3J, EIF3K, EIF6, EMC9, EPM2AIP1, ERCC3, ERP44, ETFA, EVC, EVC2, FAF1, FAHD1, FAM114A2, FAM193A, FBXL6, FBXO22, FEN1, FKRP, FMN2, FNIP1, FRG1, FUBP1, FUS, FYTTD1, GEMIN6, GFM1, GGA3, GIPC1, GMPS, GNA11, GNAI2, GOLIM4, GOLM2, GOSR2, GOT2, GPR108, GRK3, GTF2F1, GTPBP10, GTPBP8, GUF1, HADHA, HAL, HARS1, HAX1, HBS1L, HDHD5, HIP1R, HYCC1, ICAM1, IDH2, IDH3A, INPP5K, INTS11, INTS4, JMJD1C, KATNAL2, KCTD14, KIAA0319L, KIF2A, LGALS7, LIPA, LORICRIN, LSM12, LSM14A, LSM3, LYSMD2, MAP3K20, MAP7D3, MCAM, MDN1, MED15, MED19, MEN1, MIA3, MICOS13, MLF2, MON1B, MRPL10, MRPL13, MRPL15, MRPL20, MRPL21, MRPL22, MRPL27, MRPL3, MRPL37, MRPL41, MRPL43, MRPL44, MRPL49, MRPL9, MRPS18B, MRPS24, MRPS26, MRPS35, MRPS6, MTARC2, MTFMT, MTHFD2, MYLK, MYO15B, NACA, NAE1, NARS2, NCBP2, NCBP2AS2, NDE1, NDUFAF6, NDUFB11, NDUFB7, NEDD1, NIBAN1, NOLC1, NPM3, NTPCR, NUBPL, NUP54, NUTF2, OAS3, OPA1, ORC1, PA2G4, PABPN1, PAFAH1B1, PALM, PCF11, PDHA1, PEBP1, PGRMC2, PKP1, PLCD3, PLEKHH3, PLPP3, PNN, PNO1, POLR1C, POLR1E, POLR1G, POLR2C, PPAN, PPIG, PPIL4, PPP1R16A, PPP1R2B, PRAF2, PRDX2, PRKCSH, PRP4K, PRPF38B, PSMA1, PSMA3, PSMA5, PSMA6, PSMB4, PSMD12, PSMD13, PTCD2, PTMA, PTPN9, PTRH2, PUM1, PURB, PWP1, QNG1, QTRT2, RAB23, RAB2B, RAB43, RALB, RARS2, RB1, RBM47, RBMS1, RCC1, RCC1L, RECQL, RNF20, RNH1, RO60, RPL36, RPL38, RPS18, RRP1, RSRC1, RTCA, S100A8, SAR1A, SBF1, SCO1, SDF4, SDR39U1, SERPINB4, SERPINB9, SFSWAP, SH3TC1, SHMT2, SKA1, SLC22A5, SLC25A32, SLC37A4, SLC38A10, SLC39A7, SLCO3A1, SLIRP, SMIM12, SNIP1, SNRNP27, SNRPA, SNRPA1, SPG11, SPRR2A, SRBD1, SRP14, STXBP1, SUMO2, SUPT16H, TALDO1, TAP2, TAX1BP3, TCTN1, TECPR2, TELO2, TGM1, THNSL1, THOC2, THOC5, THOC6, TIMM13, TIMM8B, TIMMDC1, TMEM120A, TMEM237, TMEM87A, TMPPE, TOE1, TONSL, TOP2A, TPCN1, TRAPPC2B, TRIM4, TRMT5, TRRAP, TSEN34, TSLIG3B, TSR3, TSSC4, TTC1, TTI1, TXNDC5, UBE2N, UBLCP1, UBTF, UFD1, UNC13B, UNC93B1, UQCR10, USP24, UTP15, UVRAG, VBP1, VPS26C, VRK1, WDFY1, WDR18, WDR77, XPO7, YME1L1, YTHDF2, YTHDF3

Column: pbio.3002958.s011.xlsx-PresInInfluenza_AbsInMock-Gene_names
Genes (360): ABCB10, ABHD11, ABHD12, ACAA2, ACAD8, ACADS, ACADSB, ACOT7, ADCK5, AGMO, AKAP17A, ALDH1L2, ALDH7A1, ANKRD35, ANXA10, AP1S1, APOB, ARFGAP3, ARHGAP17, ARHGAP42, ARHGEF40, ARL6IP4, ASNS, ATG16L1, ATG4C, ATIC, ATP10A, ATP13A3, ATP5PO, ATP6V1G1, ATXN2, AZGP1, BCKDHA, BCKDHB, BCKDK, BCR, BMP2K, BOLA2, BORCS6, CAAP1, CACUL1, CALR, CAMK2G, CAMLG, CAPRIN1, CASP14, CASP8, CC2D2A, CCDC50, CCDC9B, CDC42, CEP55, CFAP20, CHMP5, CIT, CLPB, CLPTM1L, CMAS, COPB2, COX17, COX7A2, CRIP1, CRYZ, CS, CSNK1G2, CSNK2A2, CSTA, CTPS2, CTSD, CTSL, CUL4A, CUL4B, CUX1, DAAM1, DAB2, DCXR, DDX55, DECR1, DEK, DENND3, DENND5A, DEPDC1B, DHRSX, DHX40, DHX8, DIABLO, DLD, DLST, DNAJB2, DNTTIP2, DOCK11, DPAGT1, DTYMK, EHHADH, EIF2B1, EIF2B4, EIF2D, EIF3J, EIF3K, EIF6, EMC9, EPM2AIP1, ERCC3, ERP44, ETFA, EVC, EVC2, FAF1, FAHD1, FAM114A2, FAM193A, FBXL6, FBXO22, FEN1, FKRP, FMN2, FNIP1, FRG1, FUBP1, FUS, FYTTD1, GEMIN6, GFM1, GGA3, GIPC1, GMPS, GNA11, GNAI2, GOLIM4, GOLM2, GOSR2, GOT2, GPR108, GTF2F1, GTPBP10, GTPBP8, GUF1, HADHA, HAL, HARS1, HAX1, HBS1L, HDHD5, HIP1R, HYCC1, ICAM1, IDH2, IDH3A, INPP5K, INTS11, INTS4, JMJD1C, KATNAL2, KCTD14, KIAA0319L, KIF2A, LGALS7, LIPA, LSM12, LSM14A, LSM3, LYSMD2, MAP3K20, MAP7D3, MCAM, MDN1, MED15, MED19, MEN1, MIA3, MICOS13, MLF2, MON1B, MRPL10, MRPL13, MRPL15, MRPL20, MRPL21, MRPL22, MRPL27, MRPL3, MRPL37, MRPL41, MRPL43, MRPL44, MRPL49, MRPL9, MRPS18B, MRPS24, MRPS26, MRPS35, MRPS6, MTARC2, MTFMT, MTHFD2, MYLK, MYO15B, NACA, NAE1, NARS2, NCBP2, NCBP2AS2, NDE1, NDUFAF6, NDUFB11, NDUFB7, NEDD1, NIBAN1, NOLC1, NPM3, NTPCR, NUBPL, NUP54, NUTF2, OAS3, OPA1, ORC1, PA2G4, PABPN1, PAFAH1B1, PALM, PCF11, PDHA1, PEBP1, PGRMC2, PKP1, PLCD3, PLEKHH3, PLPP3, PNN, PNO1, POLR1C, POLR1E, POLR1G, POLR2C, PPAN, PPIG, PPIL4, PPP1R16A, PRAF2, PRDX2, PRKCSH, PRP4K, PRPF38B, PSMA1, PSMA3, PSMA5, PSMA6, PSMB4, PSMD12, PSMD13, PTCD2, PTMA, PTPN9, PTRH2, PUM1, PURB, PWP1, QNG1, QTRT2, RAB23, RAB2B, RAB43, RALB, RARS2, RB1, RBM47, RBMS1, RCC1, RCC1L, RECQL, RNF20, RNH1, RO60, RPL36, RPL38, RPS18, RRP1, RSRC1, RTCA, S100A8, SAR1A, SBF1, SCO1, SDF4, SDR39U1, SERPINB9, SFSWAP, SH3TC1, SHMT2, SKA1, SLC22A5, SLC25A32, SLC37A4, SLC38A10, SLC39A7, SLCO3A1, SLIRP, SMIM12, SNIP1, SNRNP27, SNRPA, SNRPA1, SPG11, SRBD1, SRP14, STXBP1, SUMO2, SUPT16H, TALDO1, TAP2, TAX1BP3, TCTN1, TECPR2, TELO2, TGM1, THNSL1, THOC2, THOC5, THOC6, TIMM13, TIMM8B, TIMMDC1, TMEM120A, TMEM237, TMEM87A, TMPPE, TOE1, TONSL, TOP2A, TPCN1, TRIM4, TRMT5, TRRAP, TSEN34, TSLIG3B, TSR3, TSSC4, TTC1, TTI1, TXNDC5, UBLCP1, UBTF, UFD1, UNC13B, UNC93B1, UQCR10, USP24, UTP15, UVRAG, VBP1, VPS26C, VRK1, WDFY1, WDR18, WDR77, XPO7, YME1L1, YTHDF2, YTHDF3

Column: pbio.3002958.s011.xlsx-PresInMock_AbsInInfenza-Gene_name
Genes (388): ABCC4, ABHD2, ACAP1, ACTR1B, ADH6, ADRM1, AHR, AKR1C2, AKR1C3, AKT2, AKTIP, ALG1, ALG2, ALMS1, AMOTL1, ANGEL1, ANKRD17, ANKRD52, ANLN, APLP2, APOBEC3C, APP, ARHGAP23, ARID2, ASAP1, ASPSCR1, ATL1, AURKB, B2M, BACC1, BBC3, BCAS2, BLOC1S1, BLVRB, BMPR2, BNIP3, BORCS5, BORCS7, BRD4, BRIX1, BRK1, BTBD9, C1orf198, C2CD5, C9orf72, CA12, CACTIN, CCDC178, CCDC22, CD109, CD2BP2, CDC20, CDC42EP1, CDK12, CDK13, CELF1, CEP152, CEP85, CEPT1, CHAMP1, CHCHD2, CHUK, CIAPIN1, CLIC1, CLIP1, CLP1, CMIP, CMTR1, CNIH4, CNN3, CNOT10, CNOT11, CNTN1, COG4, COL18A1, COPS4, COPZ1, COXFA4L3, CPSF2, CSK, CSTPP1, CTR9, CTSC, CYB5A, CYBA, DCAF7, DCLRE1A, DCUN1D3, DDX19A, DDX51, DENND2B, DHRS3, DIAPH2, DIAPH3, DIDO1, DLAT, DNAAF5, DNAJB6, DNM1, DOCK1, DPY30, DSC2, DVL2, ECPAS, ECT2, EFNB1, EHMT1, EI24, ELOB, ELOC, ELP3, EMC7, EML4, EPB41, EPB41L5, ERCC5, ERICH1, EXOSC3, F11R, FAM114A1, FAM171A1, FANCD2, FANCI, FAT1, FBXO30, FBXW11, FHIP2A, FITM2, FLRT3, FMNL2, FOSL1, FOSL2, FUNDC2, FZD6, GAK, GALNT1, GAR1, GBE1, GCDH, GGA2, GGCX, GJA1, GLB1, GLG1, GNA13, GORAB, GPC1, GPC6, GPHN, GPS2, GRAMD2B, GSK3B, GSTP1, GTF2H3, GTF2H4, GTF3C1, HDAC3, HECTD1, HLA-B, HLA-C, HMGCR, HPS4, HSD17B7, IDH1, IFNGR1, IL6ST, IMP4, INAVA, INPP4B, INPPL1, IQGAP3, ITPR1, KALRN, KAT5, KATNB1, KCTD10, KDM1A, KIAA0930, KIFBP, KLHL9, KNOP1, KRIT1, LAMTOR3, LGALS3, LLGL1, LPCAT4, LRCH3, LRCH4, LRIG3, LRP4, LRP5, LRPAP1, LRRFIP1, LRWD1, MAP7D1, MAPKAP1, MARVELD2, MCRIP1, MCTS1, MED1, MED12, MEF2D, MFN2, MID1, MIDEAS, MKLN1, MPDU1, MROH7, MRPL38, MRPL45, MRTO4, MTFR1L, MTMR1, MTOR, MUC5B, MYCBP2, MYO10, NAA25, NCAPG, NCOA4, NDUFB5, NDUFS8, NEDD9, NOL9, NOP14, NOSTRIN, NRG1, NSFL1C, NSRP1, NUS1, OGA, OSBP, OSTC, OXNAD1, PALM2AKAP2, PARG, PBK, PCDHA5, PCNX3, PFDN5, PFDN6, PHF12, PHLDA1, PHLDA2, PIGB, PIK3C3, PINX1, PKMYT1, PKN2, PLEKHG2, PML, POLD2, POLG, POLR2M, PON2, POP5, POP7, PPDPF, PPHLN1, PPIL1, PPP1R10, PPP1R18, PPP1R37, PPP2R1A, PPP2R5B, PRDM11, PRKACB, PRORP, PRPF39, PRPS2, PRPSAP1, PRR14L, PRRC2B, PSD3, PSMD5, PSMD7, PTPMT1, PTPRM, RAD51C, RAI1, RAP2B, RAPGEF6, RASA3, RASSF10, RASSF7, RBBP5, RBBP7, REEP4, RHPN1, RIPK2, RPGRIP1L, RPRD2, RPS6KA1, RPS6KC1, RRAGA, RRAGC, RRAS, RRP7A, RSU1, RXRA, SAP30BP, SARAF, SCYL3, SEC11A, SEC24D, SELENOI, SFT2D3, SH3KBP1, SHMT1, SKP1, SLC20A2, SLC35B3, SLC35F2, SLC38A2, SLC39A6, SMARCD3, SNCA, SNRPE, SNX19, SNX7, SPAG1, SPAG5, SREBF1, SREBF2, STAMBP, STRBP, STXBP4, SUN2, SWAP70, SYNE1, TAF10, TAF4, TAF6, TAF7, TAF9, TANGO6, TASOR, TBC1D1, TBL3, TCHP, TDRKH, TGFB1I1, THUMPD3, TM9SF1, TMC7, TMED10, TMED9, TMEM115, TMEM126A, TMEM92, TNFAIP1, TRIM16, TRIM24, TRIM28, TRIM33, TRIM9, TRIP10, TSC1, TSC2, TSPAN15, TUBA1A, TUBB8, TUT7, UBE2M, UBE2O, UBXN1, UCHL1, UIMC1, UNC5D, UPF2, USP15, USP9X, UTP14A, VAT1, VCPIP1, WDCP, WDFY3, WDR70, WDR91, WNK1, XPO4, YIPF3, ZCCHC8, ZDHHC24, ZFC3H1, ZNF148, ZNF687, ZWINT

Column: pbio.3002958.s011.xlsx-PresInMock_AbsInInfenza-Gene_names
Genes (378): ABCC4, ABHD2, ACAP1, ACTR1B, ADH6, ADRM1, AHR, AKR1C2, AKR1C3, AKT2, AKTIP, ALG1, ALG2, ALMS1, AMOTL1, ANGEL1, ANKRD17, ANKRD52, ANLN, APLP2, APOBEC3C, APP, ARHGAP23, ARID2, ASAP1, ASPSCR1, ATL1, AURKB, B2M, BACC1, BBC3, BCAS2, BLOC1S1, BLVRB, BMPR2, BNIP3, BORCS5, BORCS7, BRD4, BRIX1, BRK1, BTBD9, C1orf198, C2CD5, C9orf72, CA12, CACTIN, CCDC178, CCDC22, CD109, CD2BP2, CDC20, CDC42EP1, CDK12, CDK13, CELF1, CEP152, CEP85, CEPT1, CHAMP1, CHUK, CIAPIN1, CLIC1, CLIP1, CLP1, CMIP, CMTR1, CNIH4, CNN3, CNOT10, CNOT11, CNTN1, COG4, COL18A1, COPS4, COPZ1, COXFA4L3, CPSF2, CSK, CSTPP1, CTR9, CTSC, CYB5A, CYBA, DCAF7, DCLRE1A, DCUN1D3, DDX19A, DDX51, DENND2B, DHRS3, DIAPH2, DIAPH3, DIDO1, DLAT, DNAAF5, DNAJB6, DNM1, DOCK1, DPY30, DSC2, DVL2, ECPAS, ECT2, EFNB1, EHMT1, EI24, ELOB, ELOC, ELP3, EMC7, EML4, EPB41, EPB41L5, ERCC5, ERICH1, EXOSC3, F11R, FAM114A1, FAM171A1, FANCD2, FANCI, FAT1, FBXO30, FHIP2A, FITM2, FLRT3, FMNL2, FOSL1, FOSL2, FUNDC2, FZD6, GAK, GALNT1, GAR1, GBE1, GCDH, GGA2, GGCX, GJA1, GLB1, GLG1, GNA13, GORAB, GPC1, GPC6, GPHN, GPS2, GRAMD2B, GSK3B, GSTP1, GTF2H3, GTF2H4, GTF3C1, HDAC3, HECTD1, HLA-B, HLA-C, HMGCR, HPS4, HSD17B7, IDH1, IFNGR1, IL6ST, IMP4, INAVA, INPP4B, INPPL1, IQGAP3, ITPR1, KALRN, KAT5, KATNB1, KCTD10, KDM1A, KIAA0930, KIFBP, KNOP1, KRIT1, LAMTOR3, LGALS3, LLGL1, LPCAT4, LRCH3, LRCH4, LRIG3, LRP4, LRP5, LRPAP1, LRRFIP1, LRWD1, MAP7D1, MAPKAP1, MARVELD2, MCRIP1, MCTS1, MED1, MED12, MFN2, MID1, MIDEAS, MKLN1, MPDU1, MROH7, MRPL38, MRPL45, MRTO4, MTFR1L, MTMR1, MTOR, MUC5B, MYCBP2, MYO10, NAA25, NCAPG, NCOA4, NDUFB5, NDUFS8, NEDD9, NOL9, NOP14, NOSTRIN, NRG1, NSFL1C, NSRP1, NUS1, OGA, OSBP, OSTC, OXNAD1, PALM2AKAP2, PARG, PBK, PCNX3, PFDN5, PFDN6, PHF12, PHLDA1, PHLDA2, PIGB, PIK3C3, PINX1, PKMYT1, PKN2, PLEKHG2, PML, POLD2, POLG, POLR2M, PON2, POP5, POP7, PPDPF, PPHLN1, PPIL1, PPP1R10, PPP1R18, PPP1R37, PPP2R1A, PPP2R5B, PRDM11, PRKACB, PRORP, PRPF39, PRPS2, PRPSAP1, PRR14L, PRRC2B, PSD3, PSMD5, PSMD7, PTPMT1, PTPRM, RAD51C, RAI1, RAP2B, RAPGEF6, RASA3, RASSF10, RASSF7, RBBP5, RBBP7, REEP4, RHPN1, RIPK2, RPGRIP1L, RPRD2, RPS6KA1, RPS6KC1, RRAS, RRP7A, RSU1, SAP30BP, SARAF, SCYL3, SEC11A, SEC24D, SELENOI, SFT2D3, SH3KBP1, SHMT1, SKP1, SLC20A2, SLC35B3, SLC35F2, SLC38A2, SLC39A6, SMARCD3, SNCA, SNRPE, SNX19, SNX7, SPAG1, SPAG5, SREBF1, SREBF2, STAMBP, STRBP, STXBP4, SUN2, SWAP70, SYNE1, TAF10, TAF4, TAF6, TAF7, TANGO6, TASOR, TBC1D1, TBL3, TCHP, TDRKH, TGFB1I1, THUMPD3, TM9SF1, TMC7, TMED10, TMED9, TMEM115, TMEM126A, TMEM92, TNFAIP1, TRIM16, TRIM24, TRIM28, TRIM33, TRIM9, TRIP10, TSC1, TSC2, TSPAN15, TUBB8, TUT7, UBE2M, UBE2O, UBXN1, UCHL1, UIMC1, UNC5D, UPF2, USP15, USP9X, UTP14A, VAT1, VCPIP1, WDCP, WDFY3, WDR70, WDR91, WNK1, XPO4, YIPF3, ZCCHC8, ZDHHC24, ZFC3H1, ZNF148, ZNF687, ZWINT

Column: pbio.3002958.s011.xlsx-FC_inf_to2-Gene_name
Genes (371): ABCB7, ABCC11, ABCF1, ABR, ACAA1, ACOT13, ACOT9, ACSL4, ADAM19, AFAP1L2, AFG3L2, AGPAT2, AGPAT5, AK3, ALDOA, ALG5, APOOL, ARF5, ARFIP2, ARG1, ARGLU1, ARL13B, ARL8B, ATG5, ATP2B3, ATP2C1, ATP6V1A, ATPAF2, ATRN, BAIAP2L1, BASP1, BCCIP, BICD1, BLZF1, BOP1, C11orf98, C1orf35, CALML5, CAPN1, CASK, CAVIN2, CDC123, CDSN, CERS2, CHCHD3, CHD6, CKAP5, CKLF, CLCN7, CLN6, CLTA, CMTM7, CNN2, COX11, CPEB4, CPS1, CRNKL1, CTBP1, CTBP2, CTSB, CYBC1, DAP3, DBT, DCD, DDX41, DDX5, DHCR24, DHX57, DIS3, DLGAP4, DMXL2, DNAJB11, DNAJC11, DNAJC16, DOP1B, DSC1, DSG1, DSP, ECH1, EDF1, EIF3D, EIF4A3, EMC3, EMSY, ERAL1, ERAP1, ERGIC1, EWSR1, EXOC8, FABP5, FAM177A1, FAR1, FARP1, FARSB, FASTKD4, FAU, FDXR, FH, FHL2, FLOT1, FMR1, FUBP3, GAPDH, GEN1, GFM2, GLS, GNL3, GNL3L, GOLGA1, GRN, GRWD1, GTF2H2C, GTF3C3, GULP1, H2AC14, H2AC21, H3-3A, H3C15, HADHB, HAUS7, HIGD1A, HK1, HMGA1, HNRNPD, HNRNPDL, HNRNPH3, HNRNPK, HNRNPM, HSDL1, HSP90B1, HSPB8, HSPD1, HSPE1, HYOU1, ICA1, INA, INPP5B, KDELR1, KDM2A, KHSRP, KIAA0825, KNL1, KRT18, KRT6B, L2HGDH, LAMTOR4, LARP4, LDAF1, LIG3, LLGL2, LMCD1, LMF2, LONP1, LRPPRC, LUC7L2, LUC7L3, LYZ, MAP7, MARCKS, MARCKSL1, MATR3, MBNL1, MBP, MCCC1, MCCC2, MCM2, MFN1, MLEC, MRPS10, MRPS16, MRPS2, MRPS25, MRPS28, MRPS31, MRPS7, MRPS9, MSH2, MTMR6, MTREX, NAT14, NBEAL1, NCK1, NDUFA13, NDUFA2, NEB, NEK7, NFS1, NIPAL4, NKIRAS2, NKRF, NOC3L, NOL6, NOM1, NRP1, NSDHL, NSUN2, NUDT5, NUP93, NXF1, NXT1, OAT, OTUD4, OTULINL, PACS1, PARP14, PARP9, PC, PCCA, PCCB, PDS5A, PDS5B, PHB2, PHKA1, PICALM, PIGT, PIH1D1, PIP, PLAA, PLIN2, PLSCR4, POLD1, POLD3, POLR2B, POLR2E, PPP3CA, PPP6R1, PRPF31, PRSS3, PSPC1, PTGES, PTPN2, PTTG1IP, PUS1, PUSL1, PYCR1, RAB10, RAB11A, RAB13, RAB29, RAB2A, RAB33B, RAB3D, RAB5B, RAB9A, RAC1, RALA, RBBP6, RBFOX2, RBM14, RBM39, RBMX2, RDH10, RMP64, RPL19, RPL23, RPL23A, RPL29, RPL36AL, RPS15, RPSA, RRAS2, RUSF1, S100A11, SCARB1, SCD5, SEH1L, SENP1, SERBP1, SERPINH1, SF1, SF3A1, SF3A2, SFN, SFPQ, SGPL1, SGPP1, SH3GL1, SHROOM3, SIRPA, SLC12A6, SLC25A1, SLC25A11, SLC25A12, SLC25A15, SLC25A20, SLC25A24, SLC25A5, SLC25A6, SLC33A1, SLC35F6, SLC38A1, SMC1A, SMG9, SNRPF, SPCS3, SPRR1A, SRC, SREK1IP1, SRRM1, SRSF11, SRSF2, STAM, STAMBPL1, STARD9, STOML2, STT3A, STX12, STX3, STX7, STXBP2, SUCLA2, SUCLG1, SULT1C2, SVIP, SYNE2, TAOK2, TARDBP, TCIRG1, TDRD3, TDRP, TEP1, TFB1M, TLCD3A, TMEM177, TMEM256, TMPO, TMSB4X, TMX1, TNPO3, TNRC6A, TNRC6C, TOP3B, TRAPPC1, TRAPPC10, TRAPPC11, TRAPPC12, TRAPPC2L, TRAPPC3, TRAPPC4, TRAPPC8, TRAPPC9, TSEN2, TSLIG3A, TTC28, TTC7A, TUBGCP2, U2AF1, UBIAD1, UBXN8, UQCRC1, USP12, USP42, USP46, UTP18, VAMP2, VAMP7, VCL, VPS35, WDR20, WDR59, WDR7, XPOT, YIF1A, YTHDC2, YTHDF1, YWHAB, ZC3H11A, ZC3HAV1, ZDHHC20, ZFR, ZNF326

Column: pbio.3002958.s011.xlsx-NonSignif_with_FC_sup_to2-Gene_name
Genes (10): DDX10, KIAA1217, PTGES3, RAB1B, S100A7, SLC67A1, SRP72, TES, TLN2, USP34

Column: pbio.3002958.s011.xlsx-MoreAbInInfenzaThanInMock-Gene_name
Genes (395): ABCB10, ABCC12, ABHD11, ABHD12, ACAA2, ACAD8, ACADS, ACADSB, ACOT7, ADCK5, ADGRE5, AGMO, AKAP17A, ALDH1L2, ALDH7A1, ANKRD35, ANXA10, AP1S1, APOB, ARFGAP3, ARHGAP17, ARHGAP42, ARHGEF40, ARL6IP4, ASNS, ATG16L1, ATG4C, ATIC, ATP10A, ATP13A3, ATP5PO, ATP6V1B2, ATP6V1E1, ATP6V1G1, ATXN2, AZGP1, BCKDHA, BCKDHB, BCKDK, BCR, BMP2K, BOLA2, BORCS6, CAAP1, CACUL1, CALR, CAMK2G, CAMLG, CAPRIN1, CASP14, CASP8, CC2D2A, CCDC50, CCDC9B, CDC42, CDK17, CEP55, CFAP20, CHMP5, CIT, CLPB, CLPTM1L, CMAS, CNTNAP3, COPB2, COX17, COX7A2, CRIP1, CRYZ, CS, CSNK1G2, CSNK2A2, CSTA, CTPS2, CTSD, CTSL, CUL4A, CUL4B, CUX1, DAAM1, DAB2, DCXR, DDX55, DECR1, DEK, DENND3, DENND5A, DEPDC1B, DHRSX, DHX40, DHX8, DIABLO, DLD, DLST, DMXL1, DNAJB2, DNTTIP2, DOCK11, DPAGT1, DTYMK, EHHADH, EIF2B1, EIF2B4, EIF2D, EIF3J, EIF3K, EIF6, EMC9, EPM2AIP1, ERCC3, ERP44, ETFA, EVC, EVC2, FAF1, FAHD1, FAM114A2, FAM193A, FBXL6, FBXO22, FEN1, FHL3, FKRP, FMN2, FNIP1, FRG1, FUBP1, FUS, FYTTD1, GEMIN6, GFM1, GGA3, GGCT, GIPC1, GMPS, GNA11, GNAI2, GOLIM4, GOLM2, GOSR2, GOT2, GPR108, GRK3, GTF2F1, GTPBP10, GTPBP8, GUF1, HADHA, HAL, HARS1, HAX1, HBS1L, HDHD5, HIP1R, HYCC1, ICAM1, IDH2, IDH3A, INPP5K, INTS11, INTS4, JMJD1C, KATNAL2, KCTD14, KIAA0319L, KIF2A, LGALS7, LIPA, LORICRIN, LPCAT2, LSM12, LSM14A, LSM3, LUC7L, LYSMD2, MAP3K20, MAP7D3, MCAM, MDH2, MDN1, MED15, MED19, MEN1, MIA3, MICOS13, MLF2, MON1B, MRPL10, MRPL13, MRPL15, MRPL20, MRPL21, MRPL22, MRPL27, MRPL3, MRPL37, MRPL41, MRPL43, MRPL44, MRPL49, MRPL9, MRPS18B, MRPS24, MRPS26, MRPS35, MRPS6, MSN, MTARC2, MTFMT, MTHFD2, MYLK, MYO15B, NACA, NAE1, NARS2, NCBP2, NCBP2AS2, NDE1, NDUFAF6, NDUFB11, NDUFB7, NEDD1, NIBAN1, NOLC1, NPM3, NTPCR, NUBPL, NUP54, NUTF2, OAS3, OPA1, ORC1, PA2G4, PABPN1, PAFAH1B1, PALM, PCF11, PDHA1, PDHB, PDIA3, PEBP1, PGRMC2, PKP1, PLCD3, PLEKHH3, PLPP3, PNN, PNO1, POLR1C, POLR1E, POLR1G, POLR2C, PPAN, PPIG, PPIL4, PPP1R16A, PPP1R2B, PRAF2, PRDX2, PRKCSH, PRP4K, PRPF38B, PSMA1, PSMA3, PSMA5, PSMA6, PSMA7, PSMB4, PSMD12, PSMD13, PTCD2, PTMA, PTPN9, PTRH2, PUM1, PURB, PWP1, QNG1, QTRT2, RAB23, RAB2B, RAB43, RALB, RARS2, RB1, RBM47, RBMS1, RCC1, RCC1L, RECQL, RELA, RNF20, RNH1, RO60, RPL36, RPL37, RPL38, RPS18, RRP1, RSRC1, RTCA, S100A8, SAR1A, SBF1, SCO1, SDF4, SDR39U1, SERPINB4, SERPINB9, SFSWAP, SH3TC1, SHMT2, SKA1, SKIC3, SLC22A5, SLC25A32, SLC37A4, SLC38A10, SLC39A7, SLCO3A1, SLIRP, SMIM12, SNIP1, SNRNP27, SNRPA, SNRPA1, SPG11, SPG21, SPRR2A, SRBD1, SRP14, SSR3, STXBP1, SUMO2, SUPT16H, TALDO1, TAP2, TAX1BP3, TCTN1, TECPR2, TELO2, TGM1, TGM3, THNSL1, THOC2, THOC5, THOC6, TIMM13, TIMM29, TIMM8B, TIMMDC1, TMEM120A, TMEM237, TMEM87A, TMPPE, TNRC6B, TOE1, TONSL, TOP2A, TPCN1, TRAPPC13, TRAPPC14, TRAPPC2B, TRAPPC5, TRAPPC6B, TRIM4, TRMT5, TRRAP, TSEN34, TSLIG3B, TSR3, TSSC4, TTC1, TTI1, TXNDC5, UBE2N, UBLCP1, UBTF, UFD1, UNC13B, UNC93B1, UQCR10, USP24, UTP15, UVRAG, VBP1, VPS26C, VRK1, WDFY1, WDR18, WDR77, XPO7, YME1L1, YTHDF2, YTHDF3
